Paper: PMC12574049
Gene lists read by software from the paper's tables and supplementary files (Rummagene). Names were converted to human gene symbols, whatever the organism studied; row order is not kept.

Column: 12964_2025_2469_MOESM1_ESM.docx-4-Genes
Genes (10): A2M, CD46, EPGN, FGF12, GAS6, GRN, IL16, NCAM1, NRG1, TIMP2

Column: 12964_2025_2469_MOESM1_ESM.docx-5-Human
Genes (13): CDKN2A, GFAP, HMGA2, KLF4, MYC, PCNA, POU5F1, RBBP5, SOD1, SOD2, SOX2, TLR4, TP53
